Source: Rummagene, which extracts columns of genes from supplementary tables. Genes are given as human symbols even where the study used another organism, and not in the table's order.

Genes (15): CAT, DOCK11, EIF2B5, FBN2, FLVCR2, GAA, GGT1, GLS, GLYAT, ITGA2B, MPG, SERPINA1, TAT, TGM2, TSHZ1
Column: dsn023.nxml--Codons

Paper: PMC2608846
